Paper: PMC10602682
Source: Rummagene, which extracts columns of genes from supplementary tables. Genes are given as human symbols even where the study used another organism, and not in the table's order.

Column: fmicb-14-1241961.nxml--Unnamed_0
Caption: The 22 included households (**Table 2**)  Data of the households (n = 22) assessed for Salmonella carriersHouseholdHH1HH2HH3HH4HH5HH6HH7HH8HH9HH10HH11HH13HH14HH15HH16HH17HH18HH19HH21HH22HH23HH24
Genes (18): CHD7 DUSP6 FEZF1 FGF8 FGFR1 FLRT3 FSHB IL17RD KISS1R LHB NSMF PROK2 PROKR2 SEMA3A SPRY4 TAC3 TACR3 WDR11
